Paper: PMC7906912
Gene lists read by software from the paper's tables and supplementary files (Rummagene). Names were converted to human gene symbols, whatever the organism studied; row order is not kept.

Column: v1.xml-Table_5-Gene
Genes (29): HLA-DMB, CD27, CEACAM21, PTHLH, SELL, SLFN5, CD79A, ARHGDIB, ZBP1, FCER1G, RNASE2, NCF4, HLA-DPA1, H2BC8, AIF1, TMEM176B, CCL13, CLEC7A, TDO2, SLAMF7, CCL19, LST1, FBLN1, PECAM1, ADGRE1, CYSLTR1, CSF2RB, CYBB, ADAM19

Column: v1.xml-Table_6-Gene
Genes (30): DNAH5, PKIB, ERICH5, ERBB4, VEPH1, ZBTB16, PER1, FOXP2, CCDC81, ARG2, SLC23A1, EGFL6, GSTA3, KLHL32, MUC15, DLG2, SLC6A13, HHLA2, NELL2, ARX, SLC15A2, TTC6, CES1, FYB2, FMO5, OSBPL6, CSMD1, ALDH3B1, ADRB1, SEC14L3
